Paper: PMC11343111
Source: Rummagene, which extracts columns of genes from supplementary tables. Genes are given as human symbols even where the study used another organism, and not in the table's order.

Column: media-9.xlsx-TF_footprinting_no_H10_only_exp-name
Genes (410): DMRTA1 ZNF692 TEAD2 ZBTB12 E2F2 MAF PITX1 RBPJ SOX13 NFYB ZNF354A ONECUT1 SOX9 PLAGL1 SP1 E2F8 PATZ1 ZNF24 TBX2 ELK3 PAX3 RARG ISX THAP11 HES6 GMEB1 MECOM SIX1 FOXK1 TFCP2L1 EN1 TBP ZBTB26 NR2F1 ESRRA ETS2 SMAD2 KLF13 ZNF416 ZKSCAN1 ZBTB32 THRB TP53 HNF4A ZNF76 IRF3 OVOL1 LHX5 RARB NFE2L2 THRA FOXF2 SMAD3 RXRB ZFP14 ELK1 MLXIPL HEY1 FOXQ1 HSF4 TFCP2 ZNF281 LHX9 GATA4 REL E2F4 ZNF354C LMX1A ELF3 FOXN1 BACH2 ZNF282 KLF1 TFEB ZBTB7B ARID3A GABPA HSF1 NR2F6 POU6F1 NR2F2 MYCN ZNF384 HMBOX1 HNF1A PRRX2 CDX2 JDP2 MLX NFATC4 TFDP1 MAFK CREB3L4 ZNF652 HIC2 BCL6 TFAP2A HINFP FOXA1 ELF1 ZNF410 TCF3 PAX2 BATF3 TWIST1 INSM1 LHX6 FOXA3 ISL2 FOXO6 RUNX2 OVOL2 VENTX REST ATF7 EGR1 THAP1 ZIC1 MAFG EN2 ZIC2 FOXD1 TEAD4 TFAP4 ZBTB18 CTCF PPARG IRF5 CLOCK HOXA13 NFYC HES1 FOXJ2 SP9 ZIC3 POU3F2 ZNF740 STAT6 PPARD PDX1 PRDM9 ATF6 NR2C2 NR3C2 ZKSCAN5 FOSL1 NFKB1 ARNT POU4F1 TGIF2 SREBF2 BCL6B KLF11 KLF2 BHLHE41 NR3C1 BARX2 STAT3 ETV5 MLXIP FOS ZNF784 FOXC1 SP2 YY2 IRF6 RFX1 ZNF768 NFE2 PRDM15 ATF1 ZNF669 NFKB2 TCF7 EGR2 CREM SMAD4 GATA2 NR1H2 HNF4G NR1D2 SNAI1 MZF1 CUX1 SNAI2 SOX17 NFATC2 E2F1 STAT5B MYC NFAT5 E2F3 MAZ POU2F1 PLAG1 MYB DMRTA2 ZFX KLF9 LIN54 ZEB1 TCF7L2 RORC SOX4 KLF10 HNF1B KLF12 FOXO1 NFATC1 MYBL2 RUNX3 RARA NFIL3 JUNB RREB1 MYBL1 ZNF263 CEBPD SATB1 ZBTB7C NFIA HSF2 WT1 TFE3 VEZF1 IRF9 USF1 OTX1 IRF1 ELF2 MGA GRHL1 NR1H4 ZNF148 PBX2 MEIS1 NKX2-3 SOX21 GMEB2 MEF2A GLIS2 KLF3 RELB NFYA OSR1 RFX3 ZNF189 STAT1 FOXO4 RORB CREB3 TWIST2 SRF CREB1 ATF4 GLIS1 ESX1 NR4A2 FOXO3 AR DLX1 ZNF143 HOXA5 ZSCAN29 TEF GATA6 TCF7L1 ELF4 RFX7 PAX6 ONECUT2 EOMES KLF7 CREB3L1 TCF4 BCL11B TGIF1 KLF4 PBX1 MEIS2 CEBPG ETV4 SREBF1 NR1D1 FOXP1 SMAD5 GATA3 ZNF574 ARID3B MEIS3 FOXK2 ONECUT3 FOSL2 ZNF274 STAT5A DBP ZNF341 ETV3 BMAL1 TEAD1 VDR TRPS1 SOX11 CREB5 ZFP57 ZNF324 YY1 ETV6 JUND FOXJ3 ZBTB33 ZBTB6 MITF SOX12 SP4 RUNX1 SHOX CEBPA SNAI3 MNT DLX4 MAFA E2F7 ZNF454 ZNF449 RFX5 MSANTD3 ZBTB7A ZBTB14 RORA ZNF8 CEBPB NFATC3 SP8 ZNF317 ETS1 PRDM5 MNX1 ZIC5 ATF3 NFIX HES7 ESR1 PKNOX1 SHOX2 HOXA1 GATA5 MAFF JUN GLI3 ZNF667 MTF1 ALX4 MEF2C PRDM4 ELK4 GRHL2 KLF6 NFIB TEAD3 E2F6 FOXA2 BHLHA15 EHF ZNF707 RELA NFIC POU2F2 FOXN3 PBX3 IRF2 MAX BACH1 PLAGL2 KLF16 EGR3 BHLHE40 XBP1 ISL1 RFX2 MXI1 NKX6-3 NR2C1 PAX9 PRRX1 DLX6 CTCFL PRDM1 RXRA TCF12 DLX3 KLF5 NR5A2 NR6A1 SP3 GLIS3 DLX2 ALX1 MEF2D STAT2 IRF7 ARID5A TBX15 ATF2 HIC1 SOX2 NR4A1 ETV1 NRF1 FOXG1
